Paper: PMC11344136
Gene lists read by software from the paper's tables and supplementary files (Rummagene). Names were converted to human gene symbols, whatever the organism studied; row order is not kept.

Column: 41467_2024_51459_MOESM1_ESM.pdf-1-Genes
Genes (14): PAQR7, CYP11A1, PGRMC1, PAQR9, AKR1C3, ESRRG, PAQR6, GREB1, AR, ESR1, PGRMC2, ESRRB, ESRRA, PAQR8

Column: 41467_2024_51459_MOESM1_ESM.pdf-2-Genes
Genes (13): HSD17B3, CYP17A1, HSD17B7, PIBF1, HSD17B12, SRD5A3, AR, HSD17B6, ESR1, HSD17B1, HSD17B8, SRD5A1, STS
